Paper: PMC12150076
Gene lists read by software from the paper's tables and supplementary files (Rummagene). Names were converted to human gene symbols, whatever the organism studied; row order is not kept.

Column: mmc6.xlsx-Dry_AMD_e_i-Protein
Genes (52): AGA, ALDH3A1, ALDOA, APOA1, APOA4, APOD, ASPRV1, C8G, CD14, CFHR2, CP, CPAMD8, CPVL, DKK3, DSC3, DSP, ECM1, FGB, FN1, FSTL5, GC, GLOD4, GM2A, GPI, ICAM1, ICAM2, ITIH3, KERA, KRT10, KRT13, KRT5, KRT79, LACRT, LGMN, LOC102724971, LUM, NCKAP1, PCSK1, POTEE, PTGDS, PVR, RNASE4, SERPINA4, SERPINA7, SERPINF1, SFRP5, SOD1, SPOCK2, SPP1, TIMP1, VCAN, VGF

Column: mmc6.xlsx-Late_AMD-Protein
Genes (5): CFHR1, CFHR5, FUT5, NDUFS4, TST
